Source: Rummagene, which extracts columns of genes from supplementary tables. Genes are given as human symbols even where the study used another organism, and not in the table's order.

Genes (5): EGFR, ERBB2, FGFR3, FLT3, KDR
Column: SC-006-C4SC03416C-s005.xls-Sheet1-Original_Target
Caption: Click here for additional data file

Paper: PMC5489033
